Paper: PMC6958528
Gene lists read by software from the paper's tables and supplementary files (Rummagene). Names were converted to human gene symbols, whatever the organism studied; row order is not kept.

Column: mmc2.xlsx-S1-Unnamed_4
Caption: melanoma cells early (24 h) on MEKi (GSK1120212 trametinib and PD184352) treatment (Figure 1A; **Table S1**)  Table S1. Enriched Phospho-peptides in MEKi-Treated versus Vehicle-Treated A375 Cells (24 h Treatment) used for Metacore Analysis, Related to Figure 1
Genes (130): PDCD5 QSOX2 GCFC2 ROCK2 TPD52L2 WDR43 PLEC JPT1 NOLC1 CAP2 DDX54 LIMA1 NOP2 SPTBN1 RSRC2 HNRNPC MAP1B CTR9 LUZP1 MAPT IWS1 PEA15 CPEB4 SRRM1 GIT1 SOX13 FAS DDX21 LZTS1 DBNL NOP58 PAN2 STK10 TOP2A EEF2 FLII SVIL NGDN CPEB2 SPAG9 MTMR3 UTP18 MTDH CBX3 MFAP1 HMGA1 LMNA SRRM2 CD2AP HNRNPK TCF12 SMC4 NOB1 RFC1 PALM2AKAP2 MTA1 MAP1A PTK2 CCDC6 DNM1L RB1 HDAC2 AFF4 CHD1 PCBP2 AFAP1 STRAP TXLNA ACLY EHBP1 EIF3B PKN1 CDC42EP4 ZFR BRAP WDR75 NHSL1 CAP1 PDS5A EIF3F RPP30 MCM2 NUCKS1 GSK3A H1-10 ADD1 KLC2 NCBP1 RRAGC SLTM LARP1 GIGYF2 LEO1 TRPS1 RIF1 PCDH1 HSPB1 EIF3C DNMT1 MPRIP EIF3G MYH10 STUB1 ABCF1 STMN1 DKC1 DENR TRAM1 IRS2 OSTF1 ZFY MACF1 HMGA2 MYO9B TOP2B SPECC1L OXR1 NUFIP2 ESF1 ITPRID2 ACACA NMT1 VGF EIF2A TELO2 RPA1 LMO7 CIC SRSF9 NONO

Column: mmc4.xlsx-S3-Table_S3_related_to_Figure_2_List_of_cytoskeletal-related_genes_and_categories
Caption: et al., 2017 were used to analyze changes in 313 manually curated cytoskeletal-related genes (**Table S3**)  Table S3. List of Cytoskeletal-Related Genes and Categories, Related to Figure 2
Genes (305): ITGA10 PDK2 SEPTIN14 SEPTIN8 ARPC5L MYL2 MYL6 ACTR2 MYLK2 ARHGAP31 ARHGDIG HIF1A PAK1 ARHGAP25 MYOM1 ACTR1A ANK2 MYOM3 ARHGAP24 MYOG SPTBN1 MYO1D ITGA11 ITGAD ARHGAP32 RHOD CALML4 DOCK9 ARPC2 ARHGAP42 EZR ITGA6 ITGA7 DOCK3 RHOT2 LMNB1 SEPTIN5 ACTA2 MSN ACTN1 RHOT1 ACTR10 ARHGEF5 ARHGAP22 MYH14 SEPTIN9 CDC42BPA FMN1 CITED1 RHOG MYH13 MYO15B ARHGEF37 CFL1 ARHGAP4 MYO15A SPTBN2 MYO1B MYO19 RHOF ITGAM RHOA ARHGAP33 ILK PPP1R12C SEPTIN6 WASF3 MYH1 ITGB7 FMNL2 RHOBTB1 MYH2 STAT3 DIAPH2 MYH4 PDK3 ACTR6 ACTN3 ARHGAP11B LIMK1 ARHGAP21 ACTB ARHGEF16 MYO5C ACTC1 SPTB CFL2 ITGB6 ARHGEF35 RND2 MYL6B ARHGAP6 RHOQ ITGA2B WASF1 PTK2B RHOBTB3 MYO5A ACTR3C SEPTIN1 ACTBL2 MYOZ2 MYH6 ITGAE CALM1 ITGB5 DOCK10 ITGB1BP2 ITGB4 PPP1R16B RND1 PAK2 RHOC ARPC3 CALM2 ARHGEF2 ACTR8 DAPK3 DOCK6 MYO7A ITGB8 VCL ARPC5 PAK4 MYO1G PXN ACTA1 ACTN4 MYOZ1 MYO1C ARPC1A MYH10 MYOF ANK3 RAC3 LMNB2 MRTFA MYO5B MYOC MYL12B ARHGEF38 ITGA3 ARHGEF40 ARHGEF10L RHOV ARHGAP20 ACTR5 ARHGAP19 ARPC1B CDC42BPB TLN1 MYLK4 NEDD9 FMN2 ACTN2 ACTR3 MYH15 RHOBTB2 ARHGEF4 ARHGEF25 MYO16 PAK6 PDK4 ARHGAP12 CDC42 ARHGEF18 ARHGDIB ARHGEF26 CALM3 DOCK11 SEPTIN11 ROCK2 ITGB1 MYLK ARHGEF11 DOCK1 SPTBN5 MYO10 MYO3A ARHGAP15 MYOM2 LMNA ARHGAP17 ARHGEF7 MYO1A SPTBN4 MYO18B RHOU FMNL1 PPP1R12B RDX SEPTIN10 WASHC1 FMNL3 MYO1F ARHGAP18 ARHGAP28 ARHGAP5 ARHGAP9 ROCK1 MYL4 TLN2 ARHGAP44 MYH11 SRF RND3 ARHGEF6 DIAPH1 WASL MYO9A ARHGEF12 MYO7B DIAPH3 SEPTIN7 MYOT CDC42BPG MYH3 MYL10 PAK3 RAC2 ITGAL MYO9B ARHGEF19 WASF2 ARHGEF9 MYOZ3 MYL1 CDC42EP4 ITGA9 MRTFB MYO1E MYO18A ARHGAP39 ITGB3BP ARHGAP29 RHOJ MYOD1 ARHGAP27 CDC42EP1 DOCK7 ARHGAP26 DOCK4 SEPTIN12 ITGAX ITGA1 ARHGAP23 SEPTIN4 MYLK3 SEPTIN3 MYO1H ARHGEF3 NF1 ITGB3 ARHGEF15 ANK1 DOCK8 ITGA4 CIT CDC42EP3 ACTR1B MYH9 MYL7 ARPC4 MYL9 ARHGEF17 PPP1R16A MYL5 DOCK5 PPP1R12A MYO6 ARHGAP10 CDC42EP5 ITGAV MYH7B ARHGEF1 ARHGDIA ITGB1BP1 DOCK2 MYO3B MYL3 RHOB CDC42EP2 MYH8 ECT2 SPTAN1 MYL12A ITGB2 RHOH ARHGAP35 ARHGAP1 ARHGAP40 ARHGEF33 ARHGAP30 ITGA2 WAS ITGA8 ACTG1 PDK1 LIMK2 ACTR3B ITGA5 MYH7 ARHGEF10 ARHGAP11A RAC1
